Paper: PMC4581624
Gene lists read by software from the paper's tables and supplementary files (Rummagene). Names were converted to human gene symbols, whatever the organism studied; row order is not kept.

Column: pone.0138347.s008.xlsx-Supplementary_Table_5-Unnamed_1
Caption: on p-value (a complete list of the top 100 motifs can be found in **S5 Table**)  Transcription factor binding sites regulated by aging in human bone.List of top 100 transcription factor binding sites of genes differentially expressed in the young versus. old dataset.(XLSX)  Click here for additional data file
Genes (58): JUN GATA4 VSX1 FOXA1 STAT5B MEIS1 ETS2 MAZ ATF1 BACH1 PITX2 ELF2 FOXF2 LEF1 POU3F1 MTF1 FOXJ2 POU3F2 MYOD1 SPZ1 ESRRA TBP PAX4 FOXJ1 GATA1 SRY NF1 FOXD1 TGIF1 FOXD3 REPIN1 SOX9 NR3C1 TFAP4 VDR TEAD1 ZBTB18 ATF3 SP1 GFI1 GATA6 IRF1 ZEB1 AR PRRX2 ZNF384 TCF3 POU2F1 BACH2 SMAD3 NFATC1 NFE2 CEBPA CUX1 ETS1 FOXQ1 FOXO4 MEF2A
